Gene lists read by software from the paper's tables and supplementary files (Rummagene). Names were converted to human gene symbols, whatever the organism studied; row order is not kept.

Genes (14): APOB C1QA C1R DCD FGA FGB FGG HNRNPA2B1 HP HRNR HSPA8 IGLL5 KRT6B LPA
Column: 41598_2025_Article_24900.nxml-Table_2-Gene_name; 41598_2025_Article_24900.nxml-Table_3-Gene_name

Paper: PMC12635114
